Source: Rummagene, which extracts columns of genes from supplementary tables. Genes are given as human symbols even where the study used another organism, and not in the table's order.

Genes (6): CYP51A1, FDFT1, HSD17B7, LSS, NSDHL, SQLE
Column: main.nxml--Gene_name
Caption: scores, 3.59, in DAVID at high stringency were for enzymes in sterol biosynthesis pathways (**Table 1**)  Cholesterol biosynthetic enzymes identified by the proteomic analysis of proteins that were coimmunoprecipitated by viperinLSSSQLENSDHLCYP51A1HSD17B7FDFT1

Paper: PMC8254119
